Paper: PMC3415423
Source: Rummagene, which extracts columns of genes from supplementary tables. Genes are given as human symbols even where the study used another organism, and not in the table's order.

Column: pcbi.1002641.s010.xlsx-Table_S3-Unnamed_1
Caption: additional candidate regions for ULMs, mainly in low-abundance U2 snRNP-related proteins and A-complex proteins (**Table S3**)  Candidate ULMs, Btz and PRP4 regions in spliceosomal proteins. (XLSX)  Click here for additional data file
Genes (12): BCLAF1 CASC3 PRPF40A RBBP6 SAP30BP SF1 SF3A2 SF3B1 SRRT SUGP1 THRAP3 U2AF2

Column: pcbi.1002641.s009.xlsx-Table_S2-Unnamed_2
Caption: are found, in addition to SR and Sm proteins, in A-complex and U2-related proteins (**Table S2**)  Compositionally biased regions of spliceosome proteins. (XLSX)  Click here for additional data file
Genes (77): BCLAF1 C9orf78 CACTIN CASC3 CCAR1 CDC40 CDC5L CDKN1A CHERP DDX23 DDX3X DDX41 DHX9 DNAJC8 FRA10AC1 HNRNPUL1 ILF2 ILF3 JUP LENG1 LUC7L NFKBIL1 NSRP1 PABPN1 PNN PPIG PPIL2 PRCC PRPF38A PRPF40A PRPF6 RALY RBBP6 RBM10 RBM15 RBM22 RBM39 RBM4 RBM42 RBM5 RBM7 RBM8A RNPC3 RNPS1 SAP30BP SF3A2 SF3B4 SNRNP27 SNRNP35 SNRNP48 SNRNP70 SNRPA SNRPD1 SNRPD3 SON SRRM1 SRSF10 SRSF2 SRSF3 SRSF9 SUGP1 TCERG1 TFIP11 THOC1 THOC5 THRAP3 TIA1 TRIR TTC14 U2AF2 U2SURP WBP4 WDR70 YBX1 ZCCHC8 ZMAT5 ZNF207
